Source: Rummagene, which extracts columns of genes from supplementary tables. Genes are given as human symbols even where the study used another organism, and not in the table's order.

Genes (12): MCM3 MCM4 MCM6 PPARG IRF1 LEF1 HPRT1 ATAD2 MCM5 MCM2 MMP2 DMBT1
Column: v1.xml-Table_1-Gene_symbol

Paper: PMC3628553
